Paper: PMC10875194
Gene lists read by software from the paper's tables and supplementary files (Rummagene). Names were converted to human gene symbols, whatever the organism studied; row order is not kept.

Column: mmc1.xlsx-Table_S1-Unnamed_1
Genes (84): ABCC1, ACVR1, ACVR2A, ADAM9, ADORA2B, AFTPH, AMFR, ARF1, ARL6IP5, ARRB1, ATP2C1, C1GALT1, CBL, CD226, CD36, CD47, CD84, CD99, CDC42BPB, CLCN3, CLDN5, CTNS, DAB2, ECE1, EDEM1, EFNB1, EPB41L3, EPOR, ERBIN, F11R, F2R, F2RL3, FXYD5, FYN, GJA4, GNAQ, GP1BA, GP6, GP9, HTATIP2, ICAM2, IL6ST, ITGA9, ITGB3, ITPR1, KCNMB3, LAT, LRP12, MADD, MAP4K2, MCTP1, MFN2, MMD, MPIG6B, MPP1, NEXN, NPTN, NUTF2, P2RX1, PARD3, PECAM1, PRKCB, PTAFR, PTGIR, PTPRA, RASA3, SELP, SERINC3, SGMS1, SLA2, SLC18A2, SLC44A1, SLC9A1, SNAP23, SNAP29, SNTB1, ST3GAL6, STOM, TSPAN2, TSPAN9, VAPA, VCL, VDAC3, ZYX

Column: mmc1.xlsx-Table_S2-Unnamed_1
Genes (14): ABCA7, ADGRF4, CHRM5, COPG1, CYB5R3, DDOST, F11R, KCNJ5, LRPAP1, PTGIR, SLC1A5, SLC25A1, SLC33A1, SLC7A6
